Gene lists read by software from the paper's tables and supplementary files (Rummagene). Names were converted to human gene symbols, whatever the organism studied; row order is not kept.

Genes (6): GABARAP URM1 UFM1 GABARAPL2 ISG15 NEDD8
Column: molecules-26-02619.nxml--Protein
Caption: spectrometer and the gradient of liquid chromatography applied for each analysis varied according to **Table 3**  LC-MS method settingsUb mutantsSUMO1–4NEDD8MNSFβUFM1URM1ISG15GABARAPGABARAPL2

Paper: PMC8125731
